Gene lists read by software from the paper's tables and supplementary files (Rummagene). Names were converted to human gene symbols, whatever the organism studied; row order is not kept.

Genes (8): ACTB ALDOA GAPDH LDHA RPL30 RPL9 RPS13 VIM
Column: 10344_2016_1031_MOESM1_ESM.docx-6-Gene; 10344_2016_1031_MOESM1_ESM.docx-7-Reference_Gene
Caption: their suitability to amplify host DNA in a qPCR (as described in Online Resource **S1**)  (DOCX 409 kb)

Paper: PMC7088385
